Paper: PMC7140112
Gene lists read by software from the paper's tables and supplementary files (Rummagene). Names were converted to human gene symbols, whatever the organism studied; row order is not kept.

Column: cancers-12-00736.nxml--Gene_Symbol
Caption: as well as their modulators are also emerging to be correlated with GBM progression (**Table 1**)  Functions of RNA-modifying proteins (RMPs) in GBMMETTL3METTL14WTAPVIRMA/KIAA1429ZC3H13/KIAA0853/FlaccRBM15RBM15BFTOALKBH5YTHDF1YTHDF2YTHDF3YTHDC1YTHDC2IGF2BP1/IMP1IGF2BP2/IMP2IGF2BP3/IMP3eIF3beIF3hhnRNPA2B1hnRNPCMETTL4DCP2TRMT6/TRM6TRMT61A/TRM61AALKBH1NSUN5LYREFTET1TET2TET3ADAR1/ADARADAR2/ADARB1ADAR3/ADARB2DKC1
Genes (20): ALKBH1, ALKBH5, DCP2, DKC1, FTO, METTL14, METTL3, METTL4, NSUN5, RBM15, RBM15B, TET1, TET2, TET3, WTAP, YTHDC1, YTHDC2, YTHDF1, YTHDF2, YTHDF3
